Source: Rummagene, which extracts columns of genes from supplementary tables. Genes are given as human symbols even where the study used another organism, and not in the table's order.

Genes (5): AKT1, CAPZA2, CLEC1B, MYBPC3, SUGT1
Column: 41598_2025_1175_MOESM1_ESM.pdf-3-Unnamed_1

Genes (5): AKT1, CAPZA2, CHD1, CLEC1B, MYBPC3
Column: 41598_2025_1175_MOESM1_ESM.pdf-3-Unnamed_3

Genes (17): ANKRD9, CHD1, CMTM2, COG6, DMAC2L, DOCK2, FKBP14, NBPF20, NUDCD3, RAB32, RRN3, SUGT1, TLR6, TNFRSF4, UBTD1, WWP2, ZBTB2
Column: 41598_2025_1175_MOESM1_ESM.pdf-4-PPP1R14B; 41598_2025_1175_MOESM1_ESM.pdf-4-PPP1R14B_1; 41598_2025_1175_MOESM1_ESM.pdf-4-PPP1R14B_2

Genes (17): ANKRD9, CHD1, CMTM2, COG6, DMAC2L, DOCK2, FKBP14, NBPF20, NUDCD3, PPP1R14B, RAB32, RRN3, TLR6, TNFRSF4, UBTD1, WWP2, ZBTB2
Column: 41598_2025_1175_MOESM1_ESM.pdf-4-CNN2

Genes (17): ANKRD9, CMTM2, CNN2, COG6, DMAC2L, DOCK2, FKBP14, NBPF20, NUDCD3, PPP1R14B, RAB32, RRN3, TLR6, TNFRSF4, UBTD1, WWP2, ZBTB2
Column: 41598_2025_1175_MOESM1_ESM.pdf-4-SUGT1

Paper: PMC12078483
